Gene lists read by software from the paper's tables and supplementary files (Rummagene). Names were converted to human gene symbols, whatever the organism studied; row order is not kept.

Genes (42): JAK2, RET, CDKN2A, CTNNB1, PIK3R1, GNAS, GNAQ, TPR, TSHR, TFG, KRAS, SMAD4, IDH2, PTPN11, IDH1, MAP2K1, NRAS, TPM3, PRKAR1A, SF3B1, CDH1, EGFR, KIT, PAX8, HRAS, NPM1, ALK, APC, PTEN, CCDC6, VHL, TP53, KDM6A, AKT1, PIK3CA, MET, MEN1, GNA11, BRAF, STRN, TERT, PDGFRA
Column: ol-11-02-1007.nxml--Gene
Caption: Genes (21–23) were assessed and 88 entities were selected, 43 of which were recurrent (**Table II**)  COSMIC database reporting genes to be mutated in gastrointestinal tract (site indeterminate and various tumor types) and small intestine adenocarcinoma.aNRASHRASTERTKRASPIK3CAPTENBRAFTSHRIDH1CDKN2AMETTP53GNASPAX8EGFRCCDC6PDGFRAKITNCOAGNA11GNAQPIK3R1IDH2AKT1ALKRETPRKAR1AMEN1APCMAP2K1STRNVHLNPM1CDH1TFGTPRJAK2CTNNB1SF3B1KDM6ASMAD4PTPN11TPM3

Paper: PMC4734229
